Gene lists read by software from the paper's tables and supplementary files (Rummagene). Names were converted to human gene symbols, whatever the organism studied; row order is not kept.

Genes (25): AKT1 APC BRAF BRCA1 BRCA2 CDK4 CTNNB1 DNMT3A EGFR ERBB2 FBXW7 FGFR1 FGFR3 HRAS IDH1 KIT KRAS MET NBN NF1 NRAS PIK3CA PTEN RB1 TP53
Column: 12094_2024_3422_MOESM1_ESM.docx-0-Mutated_genes

Genes (5): BRAF ERBB2 KRAS NRAS PIK3CA
Column: 12094_2024_3422_MOESM2_ESM.docx-0-Unnamed_0

Genes (26): AKT1 APC BRAF BRCA1 BRCA2 CDK4 CTNNB1 DNMT3A EGFR ERBB2 FBXW7 FGFR1 FGFR3 HRAS IDH1 KIT KRAS MET NBN NF1 NRAS PIK3CA POLE PTEN RB1 TP53
Column: 12094_2024_3422_MOESM3_ESM.docx-0-Unnamed_0

Paper: PMC11249419
